Paper: PMC12241599
Source: Rummagene, which extracts columns of genes from supplementary tables. Genes are given as human symbols even where the study used another organism, and not in the table's order.

Column: 41598_2025_9690_MOESM4_ESM.xlsx-Sheet1-Gene_Symbol
Genes (79): ACMSD, ACSM2A, ACY1, AGMAT, AGXT2, ARHGAP24, BBOX1, BDH2, BHMT2, BKGD, C2orf15, CLCN5, CLTRN, CMBL, CRYL1, CRYZ, CUBN, DAB2, DMGDH, ENPEP, ERICH4, FAHD1, FAM151A, FMO1, GBA3, GGACT, GIPC2, GLS, GLYAT, GPX3, HOGA1, KIAA1191, KL, LRP2, MIOX, MSRA, MYOM3, NAT8, NPHS2, OGDHL, PBLD, PDZK1, PDZK1IP1, PEPD, PTH1R, RAB11FIP3, SHMT1, SLC13A1, SLC13A3, SLC16A12, SLC16A4, SLC17A1, SLC22A11, SLC22A12, SLC22A13, SLC22A2, SLC22A6, SLC22A8, SLC23A3, SLC28A1, SLC34A1, SLC34A3, SLC36A2, SLC37A4, SLC3A1, SLC47A1, SLC5A10, SLC5A12, SLC6A13, SLC6A19, SLC7A9, SLCO4C1, SMIM24, TCN2, TINAG, TMEM174, TSPAN33, UGT1A9, UGT2B7
